Paper: PMC9296070 (part 14 of 21)
Source: Rummagene, which extracts columns of genes from supplementary tables. Genes are given as human symbols even where the study used another organism, and not in the table's order.

Column: cd-21-0291_supplementary_table_1_suppst1.xlsx-BrMET025-1-SYMBOL; cd-21-0291_supplementary_table_1_suppst1.xlsx-BrMET025-1-HGNC_ID
Caption: Click here for additional data file
Genes (417): XRCC1, H1-2, HOXC13, SEPTIN9, DCX, CAMTA1, IGDCC4, TRAPPC6B, MTG2, IVL, OR5J2, ADPRS, OR2G3, CACNB2, ZNF43, TGOLN2, CPXM2, TSNARE1, FBXL7, FRAS1, MMD2, RYR3, ZAP70, FBXW7, CDK5RAP3, OR1E1, ST8SIA3, IPO4, POMT1, CACNA1B, AQP8, RUNDC3B, PCLO, BARX2, ANK1, SLC43A3, MAP3K8, SAMD5, SYNRG, MYBPC2, MYO1A, FBF1, STON2, RAPH1, SLC2A9, EVC2, SCN7A, SNX20, RBFA, ZNF239, KMT2E, SLC18A2, SMYD3, RUBCNL, ARID2, DPYS, MUC16, MON1A, PACRG, KIF13B, PLCG1, SUN5, EPHA5, ZNF229, SERPINB11, PTAFR, RASA2, ZNF679, TMEM132B, GUCY2F, STRA6, TMEM232, STMN4, GMEB1, DDIAS, ATP8B2, RBL1, NLRP11, SH3TC2, PHIP, DSN1, IQSEC3, KCNJ2, SCN2A, ZNF609, PTPRC, OR14J1, ARID1A, DCHS1, ZNF831, TTN, PRDM2, ATG2A, TRPA1, PCNX3, DLX4, ZNF536, PLA2G6, COLEC11, DENND2B, NEURL1, CHAF1A, ZNF282, RAD21L1, FGF23, PBX1, MSX2, CHRND, VPS13B, PLEKHG2, PYGB, KASH5, GPR179, CCDC83, DIS3L2, MYF5, IRGC, BCL11A, MAGEB10, CA10, PER3, CCDC74B, KCNA1, FHL5, ANO5, ARHGEF5, FAT2, SPACDR, WNT2B, FCRL2, DNAH10, IFI30, COL5A1, GPR101, GAL3ST3, SERINC2, NFATC1, ADAD2, BEST2, DOCK9, CRYGA, SORCS3, TMEM72, DHX8, MALT1, TP53, CXCL12, CIDEC, STXBP5L, GOLGA3, PPP2CB, CHRNB2, ADAMTSL1, BMS1, XRN2, SDE2, SETX, HBE1, OR4Q3, ASIC2, ADAMTS19, TMEM198, HSPA1L, LRRTM1, COL3A1, FOXA3, CAT, CPLX1, ARL5B, APC2, ZNF804A, CSMD3, OPRM1, SRSF11, UGT2B11, SPEF2, LIPI, LCA5, RELN, HHIPL2, NCAN, OR5M3, FBXL17, FKBP5, INSC, VWA3A, PCSK4, PTGS1, UBE2U, BRSK2, RYR1, SOCS4, NOX4, ZIC4, NCOA3, FEZ2, OR4N5, GFRA3, FHL2, ARSG, ZXDC, RP1, FAM184B, BOD1L1, LPO, VIPR2, RIMS2, MAF, MAGED2, ZC3H11D, FSTL4, VWA5B1, OR5D14, GJB5, AMZ1, MYOM2, SMURF2, ZNF829, MYBPC3, GREB1, PSG7, APOB, CLIP2, RFC2, TBX5, ZGRF1, ZNF835, EIF4G3, KIF4B, ENDOD1, VWA8, PITPNM2, LCE4A, GUF1, RACGAP1, ZNF716, RAB11FIP1, DHDH, POGK, DIAPH2, DPY19L2, PATJ, ADAMTS10, PCDH11X, HSPG2, VWA5B2, CEP164, EHD1, TSPOAP1, GHR, PSG2, FRMD1, ADRA1B, AGPS, MUC4, NELL1, SLC10A5, GFRAL, FLG, HOXA4, ARMC3, KHDRBS3, ITGB8, ABCF3, GLT1D1, C3orf52, OR4D5, SLC5A11, TCF19, SLC44A3, GIMAP4, CSMD1, FAM47C, TPD52L3, OR5F1, TRIM67, ZNF283, WRN, PAPPA2, HTT, TRAF3, ZNF431, DCHS2, A2ML1, LRRC4B, RYR2, PCDHGA2, DST, JAG1, WT1, RABGAP1L, AOPEP, GPR162, DNMT3A, CRX, AIM2, SYK, PKD1L1, ASTN1, SOX21, ACSBG1, PCSK5, COLGALT2, TACR2, TSHZ2, KCNC2, ITGAX, CDK3, CNGB3, PHLPP2, LRRC38, FARP2, OR9Q2, CYB561A3, GPR27, LMO1, RIF1, ZC3H7A, KIAA1549L, MEX3D, SKI, SMC5, GAS7, THNSL2, KIDINS220, PTPRD, AGBL5, BMP8A, SEMA6D, MICALL2, NOS1, FHOD3, GRIA4, ARHGAP33, ZBTB46, RAB3C, F2, SQSTM1, CFHR4, SCN4A, FOXI2, ZNF469, CDC37, DLGAP2, ADAMTS16, MBOAT7, PLXNB1, GAREM2, DNAH14, SLC25A14, BAZ1A, COL22A1, PCNX2, ZNF578, SLC22A23, VWC2, SCCPDH, DUSP22, C6orf118, MED29, SHOX2, GLS, PDZD4, OR4C16, ANKRD42, MAP1B, DIDO1, ADGRB3, REG3A, ABCA10, EYS, PCDHB5, DDX43, TAS2R3, SOX9, HOXD13, WNK4, CCNA1, CPAMD8, SPANXD, SLC6A17, TENM2, AGO3, LBP, HUWE1, WNK2, MCM2, MROH7, PAX2, LILRB1, TMEM151A, ZP4, CFAP65, GLI3, ING3, LDB2, KCNQ3, TEX38, INTS1, GGA3, SLC45A2, KCNB2, PDCL, CTSK, PHF14, PREX1, POLQ, IGSF8, HAO2, SHB, IGFBP2, NCOA4, MEIS1, TPTE, URB2, FHOD1, JAKMIP2

Column: cd-21-0291_supplementary_table_1_suppst1.xlsx-BrMET025-2-SYMBOL; cd-21-0291_supplementary_table_1_suppst1.xlsx-BrMET025-2-HGNC_ID
Caption: Click here for additional data file
Genes (426): TMEM221, VWA5B2, CACNB2, IPO4, TEX38, OR2G3, LDB2, NRK, CRTC3, SLC5A3, GDPD2, OR9Q2, MSN, FRAS1, GGA3, ZNF829, FOXI2, FAM184B, DHDH, CLIP2, JHY, PATJ, OR4C16, SLC6A17, TRAF3, FRMPD4, GNL1, FHL5, TMEM200A, FAT2, UTP25, GAREM2, HHIPL2, TSHZ3, FBXL17, AGO3, ATG2A, ZNF638, DNAH7, SLC45A2, RAD21L1, IL12RB1, THNSL2, BRSK2, SYK, SPACDR, ABCF3, PCDHGA1, RIMS2, KLHL13, SCN4A, GRIA4, ELMO1, REG3A, PTPRD, ZNF43, FAM171A1, PLIN4, NCOA4, DOCK11, ANK1, DNAH17, MDGA2, PLA2G6, NPHP1, DMD, PTPRC, NEURL1, ZNF283, KLF13, OR5M3, SLC2A9, SCN7A, TPD52L3, MALT1, FBXL7, CIDEC, COL22A1, MICALL2, PDCL, CLEC5A, TP53, TRIM67, SHOX2, OR14J1, KALRN, ZC3H11D, LEPR, SMURF2, RAB11FIP1, PRUNE2, SRSF11, TPTE, MAP10, IFI30, OGT, SYNE2, RYR3, APC2, CACNA1H, OR4D5, CFHR4, KIF4B, DCHS1, DSN1, OR5D14, BAZ1A, PNPLA8, NOS1, ATOSB, SOX9, TRAPPC5, VWA5B1, ST8SIA3, MLC1, FARP2, ADPRS, TWF1, SKI, HSPG2, FAM47C, UGT2B11, FLRT2, JAKMIP2, IGFBP2, CEP164, CNGB3, UBE2U, DNMT3A, KIDINS220, PJA1, LCA5, TTN, MROH7, KHDRBS3, RAG1, IRGC, CHRND, DPYS, EDNRB, SUN5, RYR1, PCSK4, NCOA3, LPGAT1, ZNF835, VWA3A, TOR2A, ZNF469, SYT3, FGF23, ZNF443, EPHA5, RPL10, ARSG, HTT, HOXD13, KASH5, TACR2, FSTL4, ADAMTS19, FER1L5, ZNF716, DPY19L2, MYF5, POGK, TBX5, RFC2, PCDHB6, SLC25A14, ZBTB46, KIF26A, MUC16, STXBP5L, CHAF1A, RUNDC3B, SYNRG, AMZ1, LANCL2, DNAH10, ABCA10, TMEM232, DDIAS, IKBIP, BRWD3, APOB, TIMP1, LILRB1, STMN4, MYBPC3, WDR13, COL4A5, PHF14, BMS1, RP1, PARP2, SLC5A11, NAA10, RYR2, B4GALNT4, TMEM132B, NCAPH, ITGB8, KCNB2, SCN2A, C3orf52, MAF, DCX, MEX3D, ZP4, KCNJ2, NOX4, PDZD4, GAS7, NFATC2, LMO1, STON2, SAGE1, IQSEC3, PTX3, PCDH11X, CNTN3, PCNX3, PAX5, CDK3, GATM, MAST3, MAPK4, CACNA1B, BRS3, GPR27, COLEC11, HTATSF1, TGOLN2, TRPA1, NCAPD3, RAB3C, FEZ2, MTHFSD, MSX2, BMP8A, TAS2R3, PPP2CB, DNAH14, ARMC3, PSG2, TMLHE, BOD1L1, FAM120C, AIM2, ZNF81, MAGEB1, IGDCC4, MAP1B, GREB1, HSPA1L, SEMA6D, LCE4A, GK, CA10, OR5J2, CCNA1, ARID2, DOCK9, TCF19, RABGAP1L, EVL, DHX8, CARD11, EHD1, RACGAP1, ARHGEF5, VWC2, GTF3C4, HUWE1, FCRL2, SOCS4, EPHB6, ADGRB3, MBOAT7, CHD6, RAD52, ACSBG1, GHR, GLT1D1, TMEM151A, BARX2, CTSK, ELF4, DST, KLHL34, ZNF804A, CLMP, COL3A1, SSH2, HOXA4, SEPTIN9, TMEM72, EIF4G3, PBX1, PITPNM2, SLC18A2, WRN, GFRA3, CSMD2, GAL3ST3, POPDC3, PSG7, MARCHF10, LRRTM1, VIPR2, F2, ZNF578, OPRM1, ARL13A, IQSEC2, CCDC74B, CSMD3, INSC, WNK2, TSHZ2, POLQ, SERPINB11, SLC9A6, ZNF831, IGSF8, MYOM2, VWA8, CDK5RAP3, ZNF282, F8, EFHC2, PRDM2, ZNF536, CCDC83, ANKRD42, TRIM29, AGPS, ZIC4, PCLO, RASA2, POLR2A, MAMLD1, DIAPH2, STRA6, ZNF679, GFRAL, PRKX, DMBX1, GOLGA3, CNTNAP2, CHRNB2, PLEKHG2, ZGRF1, SETX, COL19A1, PTGS1, HOXC13, MYH1, FHL2, GUF1, LIPI, C6orf118, KCNA1, ATP8B2, DENND2B, JAG2, COLGALT2, MCM2, SLC44A3, NSDHL, OR4N5, IVL, ADAMTS10, PAK1IP1, PER3, KIAA1549L, NME4, NFATC1, MED29, GPR101, WT1, CHRNE, COL23A1, URB2, TMEM198, OR5F1, HBE1, LBP, CSMD1, SDE2, PCDHGA2, MAGED2, LPO, EIPR1, ING3, FBXW7, SKAP1, DCHS2, MTG2, DIDO1, ZNF239, ADAMTS16, GIMAP4, ADAMTS12, GPR162, SORCS3, SMYD3, DUSP22, ADRA1B, CRYGA, COBL, AQP8, ZNF229, ATL3, MMD2, CPXM2, PAPPA2, WNK4, VPS13B, CCDC138, INTS1, TRAPPC6B, RELN, KIF13B, CLP1

Column: cd-21-0291_supplementary_table_1_suppst1.xlsx-BrMET025-3-SYMBOL; cd-21-0291_supplementary_table_1_suppst1.xlsx-BrMET025-3-HGNC_ID
Caption: Click here for additional data file
Genes (424): POGK, TRPA1, FOXI2, CNGB3, SDE2, SYNRG, PAX5, ZNF578, RAB3C, FGF23, ADRA1B, MICALL2, FAM184B, SCN2A, SORCS3, DOCK11, DENND2B, C3orf52, ADAMTS10, PEX13, ITGB8, RYR1, SCN7A, MAGEB1, ZNF43, PNPLA8, GATM, ZNF835, PRKX, MYOM2, FHL2, COL3A1, EFHC2, TTN, CLP1, SOCS4, NME4, ADAMTS19, VWA5B2, STMN4, APC2, ZNF229, TMEM72, CCDC83, LPO, ZC3H11D, SKI, SRSF11, URB2, CDS2, RFC2, DMD, VIPR2, PTPRC, GGA3, CTSK, CCDC138, LCE4A, SSH2, SLC25A14, ZNF282, HOXD13, CSMD2, OR5M3, SEPTIN9, TOR2A, GAS7, SYNE2, UTP25, TMEM198, GTF3C4, IQSEC2, GNL1, SUN5, PAK1IP1, KLF13, THNSL2, MSX2, NFATC2, PRUNE2, VWA8, TRAPPC5, RACGAP1, C6orf118, SHOX2, IGDCC4, PAPPA2, EPHB6, TSHZ2, COLEC11, FAM47C, CA10, ANK1, KIF26A, CNTN3, DMBX1, LIPI, NAA10, NEURL1, MROH7, CSMD1, DCHS2, APOB, HSPA1L, PCDH11X, KCNJ2, BRS3, NSDHL, PHF14, WNK2, TGOLN2, CLEC5A, PSG2, AIM2, ZNF239, GIMAP4, PCDHGA1, CFHR4, VWC2, OR5F1, LDB2, TCF19, ARMC3, ADAMTS12, UBE2U, EHD1, CACNA1B, KIDINS220, DUSP22, ATL3, ARSG, TRAPPC6B, INSC, KIAA1549L, DCX, TIMP1, ZNF804A, IGFBP2, NOS1, MEX3D, CEP164, OR4N5, STXBP5L, ELF4, OR4D5, EVL, MAGED2, OGT, MCM2, FLRT2, OR4C16, SAGE1, PTX3, DNMT3A, BMP8A, IFI30, XKR9, F2, BOD1L1, JAKMIP2, RABGAP1L, PDZD4, GHR, NOX4, SMYD3, PITPNM2, DST, VWA5B1, DPY19L2, VWA3A, NCOA4, ELMO1, NCAPD3, MYF5, OR14J1, CPXM2, FAM120C, CHAF1A, PJA1, CCDC74B, TACR2, ZBTB46, CACNA1H, CHRNB2, PCDHGA2, TMEM221, SEMA6D, ARHGEF5, PSG7, SLC2A9, MAP10, EDNRB, FHL5, KALRN, FEZ2, DNAH14, ZNF536, HOXA4, MALT1, SPACDR, FER1L5, LMO1, FCRL2, PPP2CB, EPHA5, GLT1D1, COL4A5, CSMD3, NCOA3, GPR162, LANCL2, CLIP2, FBXW7, DDIAS, ANKRD42, PATJ, HSPG2, WNK4, RYR2, GOLGA3, OR5D14, SLC5A3, HTATSF1, HTT, KIF4B, LBP, HOXC13, DSN1, AGO3, BMS1, KCNA1, CIDEC, FBXL17, TP53, DCHS1, OPRM1, PDCL, NPHP1, NRK, TEX38, FBXL7, RYR3, EIPR1, GFRA3, TMEM151A, SKAP1, HHIPL2, ZGRF1, MED29, TMEM120B, PLIN4, PLEKHG2, CNTNAP2, TMEM200A, STON2, NCAPH, B4GALNT4, GUF1, DOCK9, CNNM3, JAG2, ZNF829, GRIA4, ADAMTS16, KHDRBS3, SLC45A2, RAD21L1, MTHFSD, MARCHF10, NUMB, FAM171A1, STRA6, C4orf54, INTS1, ATP8B2, EIF4G3, ZNF469, MYBPC3, LCA5, SERPINB11, LILRB1, OR9Q2, RAG1, TMEM232, POPDC3, ZNF443, MAST3, SMURF2, TRIM67, ZIC4, POLQ, MLC1, TRAF3, FSTL4, IKBIP, AGPS, SLC6A17, ZP4, ACSBG1, ST8SIA3, RIMS2, PER3, CCNA1, OR5J2, MTG2, REG3A, COLGALT2, KIF13B, PCSK4, CDK3, GREB1, DNAH7, ZNF679, RASA2, COL23A1, RP1, CARD11, HBE1, KCNB2, LEPR, RELN, PFKM, PCLO, MAMLD1, GAL3ST3, FRAS1, MAPK4, GAREM2, WDR13, IGSF8, PTPRD, AMZ1, CHRND, DPYS, BRWD3, WRN, TSHZ3, RUNDC3B, IPO4, IL12RB1, SOX9, PARP2, SETX, LRRTM1, CDK5RAP3, ALS2, HUWE1, BARX2, DHX8, GK, ATG2A, BAZ1A, SYT3, TAS2R3, PTGS1, RAB11FIP1, MBOAT7, ABCA10, GFRAL, COL19A1, MAP1B, KLHL13, IQSEC3, DDX54, SCN4A, MMD2, ADPRS, TBX5, COL22A1, TMEM132B, TRIM29, FARP2, KLHL34, SLC44A3, NFATC1, MDGA2, TPD52L3, PBX1, TPTE, ARID2, KASH5, ZNF716, SLC18A2, CPAMD8, UGT2B11, VPS13B, IVL, SLC9A6, FAT2, MUC16, OR2G3, DHDH, TMLHE, BRSK2, DIDO1, DNAH10, ING3, ZNF638, MAF, CRYGA, SYK, GPR101, GDPD2, RPL10, F8, IRGC, SLC5A11, PLA2G6, ZNF831, PCNX3, ZNF81, AQP8, WT1, FRMPD4, MSN, ZNF283, ADGRB3, DIAPH2, PCDHB6, CLMP, ABCF3, PRDM2, DNAH17, GPR27

Column: cd-21-0291_supplementary_table_1_suppst1.xlsx-BrMET027-1-SYMBOL
Caption: Click here for additional data file
Genes (146): GPRC6A, ZSCAN5A, SPEN, KCNIP2, NUP58, GNAT1, OR8J1, KANK1, ST13, ITIH6, C1orf50, IQCJ-SCHIP1, NEFM, NLRP3, TP53, HOPX, GTF3C3, PPP4R4, LRRC8E, CYP4A22, CFHR1, PGLYRP4, LRP4, HS3ST1, SDK1, TPTE, FAT2, PI16, CDC50A, ACTN2, ATAD2, TG, ANKRD42, HCFC1R1, OR7G3, ALOX5, ARHGEF4, EIF3M, RAD21, ATP10A, HECW1, PRKCB, RIMKLB, CD80, HOXA11, DPY19L3, LTBP4, SKP2, BNIP5, SLC1A2, ATF3, IKBKE, LIMA1, AFTPH, HHIPL1, FYB1, TBC1D10C, QTMAN, SAMSN1, CYP4A11, MC2R, HSCB, ETS1, BLTP1, LYPD3, MFSD2A, WAPL, MLF2, ARHGAP5, TNIK, HNRNPCL2, LAMC3, DSG1, CNOT3, HSF1, CFAP61, NDUFA13, LMAN1L, SAG, CLK2, GRM3, TDRD10, GHSR, DDX56, MUC16, GIMAP7, PTPRB, AMER1, TNNT2, PAX9, SLC16A13, CD38, SLITRK2, FXR1, NRXN2, MEAK7, NIN, NFE2L2, LRP1B, KIF13A, CFAP77, PSMB4, NOL8, IGDCC4, CALCA, GSDMD, GPATCH1, GREB1, MPP2, IFT80, KRT34, H1-6, RHOT2, MPO, RC3H1, CYP4F8, CACNG2, ETNK1, FBRSL1, ZNF99, LRRC26, F5, ENTHD1, ACACA, FHIP1A, ADGRV1, CDH11, CHAC1, ZAN, DMRTC2, WDR11, ADGRB3, SLAMF1, ZNF462, MTERF1, MUC12, MYSM1, HSF4, PTPRT, ID1, CCDC186, RIMS1, UPF2, PPID, GORASP2, THOC6

Column: cd-21-0291_supplementary_table_1_suppst1.xlsx-BrMET027-1-HGNC_ID
Caption: Click here for additional data file
Genes (147): HSF4, H1-6, LRP1B, GSDMD, HNRNPCL2, CLK2, HOXA11, DPY19L3, DSG1, PSMB4, ARHGAP5, IFT80, OR7G3, KIF13A, PPID, MFSD2A, PTPRB, TDRD10, HS3ST1, SLAMF1, FYB1, SLC16A13, IGDCC4, ALOX5, ACTN2, CFHR1, ID1, LAMC3, ACACA, CD80, FAT2, PTPRT, RC3H1, HOPX, CACNG2, CFAP77, WAPL, CCDC186, DMRTC2, RIMKLB, KRT34, SLITRK2, IKBKE, EIF3M, BLTP1, HSF1, CYP4A22, TNNT2, MUC16, ETNK1, CDC50A, ZNF462, GHSR, ATF3, NEFM, KCNIP2, SDK1, GPRC6A, RAD21, MTERF1, KANK1, ANKRD42, CD38, HHIPL1, AMER1, SAG, MC2R, LRRC26, HECW1, WDR11, SAMSN1, THOC6, DDX56, ZAN, MPO, PRKCB, NUP58, CALCA, C1orf50, ZSCAN5A, ETS1, PALS2, PGLYRP4, MUC12, MPP2, GTF3C3, GPATCH1, TP53, HCFC1R1, ST13, MYSM1, ATAD2, NOL8, LRRC8E, LIMA1, CFAP61, GORASP2, UPF2, CYP4A11, IQCJ-SCHIP1, LRP4, MEAK7, TG, LTBP4, CHAC1, GNAT1, LMAN1L, NFE2L2, MLF2, BNIP5, HSCB, ADGRB3, TNIK, SPEN, TBC1D10C, CYP4F8, OR8J1, GIMAP7, LYPD3, QTMAN, SKP2, ENTHD1, AFTPH, RHOT2, NRXN2, FXR1, TPTE, PPP4R4, NLRP3, GREB1, ADGRV1, CNOT3, CDH11, FBRSL1, ARHGEF4, ITIH6, NIN, PI16, ATP10A, ZNF99, NDUFA13, FHIP1A, PAX9, GRM3, RIMS1, F5, SLC1A2

Column: cd-21-0291_supplementary_table_1_suppst1.xlsx-BrMET027-2-SYMBOL
Caption: Click here for additional data file
Genes (149): ST13, GPRC6A, CHAC1, HECW1, H1-6, C1orf50, HOXA11, MFSD2A, ZNF99, TPTE, LTBP4, MEAK7, SAMSN1, EIF3M, HS3ST1, ALOX5, ATAD2, NUP58, ADGRV1, MLF2, PI16, DNAJC16, NFE2L2, GRAMD1C, LRRC8E, FXR1, MC2R, TG, ZNF462, TENT4A, SLC1A2, FAT2, GHSR, PRKCB, C8B, DPY19L3, CCDC186, TNIK, AFTPH, HHIPL1, SAG, DMRTC2, FHIP1A, PGLYRP4, CFAP61, CACNG2, FYB1, CFAP77, RIMKLB, DSG1, SDK1, CD38, F5, ETNK1, HSF4, ACACA, BLTP1, NRXN2, MUC12, MTERF1, WAPL, GIMAP7, SLC16A13, CDC50A, HSF1, LYPD3, NLRP3, LRP1B, SLITRK2, SKP2, LMAN1L, RAD21, NOL8, CYP4A22, MPO, NIN, IKBKE, GRM3, ZAN, CFHR1, ATF3, ARHGEF4, BNIP5, KCNIP2, SLAMF1, DPYSL2, CDH11, IQCJ-SCHIP1, CCNC, TP53, QTMAN, CYP4A11, THOC6, GTF3C3, KRT34, IGDCC4, ENTHD1, TDRD10, ITIH6, KANK1, PSMB4, SPEN, ID1, PTPRB, MPP2, HCFC1R1, HNRNPCL2, NEFM, ACTN2, ARHGAP5, GNAT1, MUC16, WDR11, ETS1, DDX56, TNNT2, RC3H1, LRP4, CLK2, RIMS1, PPP4R4, IFT80, CALCA, ANK3, GPATCH1, CYP4F8, LRRC26, PTPRT, TBC1D10C, KIF13A, LIMA1, LAMC3, CD80, UPF2, OR7G3, YIF1B, GSDMD, ZSCAN5A, ADGRB3, NDUFA13, MYSM1, CNOT3, PAX9, ATP10A, GORASP2, HOPX, ANKRD42, HSCB, RHOT2

Column: cd-21-0291_supplementary_table_1_suppst1.xlsx-BrMET027-2-HGNC_ID
Caption: Click here for additional data file
Genes (150): MUC12, BNIP5, MC2R, SKP2, SLC1A2, CFAP61, DNAJC16, LAMC3, CCDC186, GORASP2, TNNT2, HOPX, CFAP77, FYB1, ST13, SAG, ETNK1, ANK3, LRP4, FAT2, ZNF462, GRM3, WAPL, DPYSL2, MUC16, ID1, CD80, CLK2, NOL8, NEFM, GPATCH1, HSCB, HCFC1R1, HSF1, SPEN, SLC16A13, LYPD3, GTF3C3, CDC50A, IQCJ-SCHIP1, FXR1, ADGRV1, ITIH6, RAD21, DPY19L3, LTBP4, DMRTC2, PRKCB, TBC1D10C, TDRD10, MLF2, PALS2, PSMB4, PI16, UPF2, LRRC26, YIF1B, HNRNPCL2, IKBKE, TENT4A, OR7G3, LMAN1L, ACTN2, MFSD2A, GPRC6A, ENTHD1, RIMS1, GRAMD1C, GIMAP7, LRP1B, MTERF1, HOXA11, HHIPL1, PPP4R4, LIMA1, FHIP1A, NRXN2, ACACA, GNAT1, CDH11, TP53, IGDCC4, ARHGEF4, HSF4, MYSM1, CFHR1, GSDMD, HS3ST1, IFT80, NIN, CYP4A11, ZAN, ATF3, RC3H1, SLITRK2, ETS1, WDR11, HECW1, CACNG2, ZSCAN5A, CYP4F8, TG, ADGRB3, LRRC8E, KIF13A, SLAMF1, ZNF99, C8B, MPO, ARHGAP5, NUP58, CYP4A22, GHSR, F5, KRT34, RIMKLB, SDK1, ANKRD42, H1-6, KCNIP2, PTPRT, THOC6, MEAK7, DSG1, ATAD2, TPTE, SAMSN1, ALOX5, CNOT3, CHAC1, AFTPH, NFE2L2, PAX9, CALCA, CCNC, DDX56, PTPRB, NDUFA13, MPP2, RHOT2, NLRP3, C1orf50, BLTP1, QTMAN, PGLYRP4, KANK1, TNIK, CD38, ATP10A, EIF3M

Column: cd-21-0291_supplementary_table_1_suppst1.xlsx-BrMET027-3-SYMBOL
Caption: Click here for additional data file
Genes (170): MTERF1, HECW1, HSF4, CFAP61, ADGRB3, TBC1D10C, FHIP1A, ROBO3, RIMS1, CHAC1, LRP4, WAPL, F5, ATAD2, NOL8, C2CD3, PPP4R4, PTPRT, KRT34, ZSCAN5A, SLC16A13, IKBKE, PAX9, CACNG2, GHSR, CDC50A, H1-6, LTBP4, C1orf50, LAMC3, ACTN2, UPF2, KANK1, STAC3, MYSM1, KIF13A, TP53, FXR1, MC2R, CLK2, LMAN1L, ST13, LRRC26, CCDC186, LYPD3, CYP4F8, PSMB4, KCNIP2, PRKCB, MPO, ARAP1, NRXN2, GORASP2, CYP4A11, THOC6, ETS1, LIMA1, SAG, ZNF568, CFAP77, NDUFA13, IQCJ-SCHIP1, TPTE, MLF2, TNFRSF12A, GP1BB, CYP4A22, SDK1, NSL1, GPATCH1, TNNT2, ID1, TTC16, NCAPD2, CALCA, RHOT2, ENTHD1, NDUFV3, WIZ, ERMN, HOPX, GTF2E1, DDX56, DPY19L3, PGLYRP4, NLRP3, HNRNPCL2, LRRC8E, HCFC1R1, GIMAP7, BNIP5, CD38, MUC16, CDH11, RC3H1, DSG1, CNOT3, SKP2, GSDMD, CD80, GRM3, CEP170B, WDR11, HHIPL1, MUC12, TDRD10, QTMAN, GNAT1, PCDHGA2, MYO7B, CACNA1B, HS3ST1, KNOP1, ADGRB1, SPATC1, EIF3M, ZNF99, LRP1B, NIN, ETNK1, CFHR1, DMRTC2, HSCB, SLC1A2, MFSD2A, ARID4B, KCNT1, PI16, ALOX5, FYB1, ZAN, MEAK7, IGDCC4, ACOT11, GPRC6A, SLITRK2, PTPRB, TNIK, RASSF4, GTF3C3, ATF3, IFT80, ANKRD42, ZNF462, TG, ITIH6, BLTP1, SPEN, NEFM, SCO2, NFE2L2, AFTPH, MAP6, ARHGAP5, ARHGEF4, RUNDC3A, SLAMF1, ATP10A, RAD21, SAMSN1, HOXA11, ADGRV1, PTDSS2, ACACA, MPP2, FAT2, NUP58, HSF1, ZBTB44, OR7G3

Column: cd-21-0291_supplementary_table_1_suppst1.xlsx-BrMET027-3-HGNC_ID
Caption: Click here for additional data file
Genes (171): CLK2, SDK1, SAG, MFSD2A, LRP1B, GSDMD, CYP4A11, CDH11, SLC16A13, DPY19L3, WDR11, NDUFV3, IGDCC4, PI16, CYP4A22, STAC3, NOL8, LIMA1, MLF2, OR7G3, GPATCH1, NIN, LTBP4, LRP4, WIZ, KRT34, ADGRB3, ID1, DSG1, MTERF1, ARHGAP5, PSMB4, GP1BB, LYPD3, MYSM1, PTPRB, EIF3M, PGLYRP4, HSF4, MYO7B, SLC1A2, TNFRSF12A, WAPL, RUNDC3A, F5, PCDHGA2, PTDSS2, RAD21, ETNK1, MC2R, DDX56, GRM3, RIMS1, MUC12, RC3H1, NEFM, ZAN, MAP6, ARAP1, TPTE, H1-6, ROBO3, ERMN, C1orf50, C2CD3, ST13, PALS2, TNNT2, LRRC26, BNIP5, GORASP2, ANKRD42, GPRC6A, ARHGEF4, HSF1, HSCB, ZSCAN5A, ENTHD1, KCNIP2, PAX9, KANK1, FHIP1A, LAMC3, ARID4B, SPEN, SKP2, KCNT1, ACTN2, NFE2L2, ATF3, CALCA, ATAD2, GTF2E1, TBC1D10C, SLAMF1, CCDC186, TNIK, CD38, HS3ST1, CFAP61, KNOP1, PTPRT, IFT80, MPP2, IQCJ-SCHIP1, SAMSN1, TTC16, CFAP77, LRRC8E, FXR1, ZNF568, RASSF4, FAT2, ZNF99, CDC50A, ZNF462, NDUFA13, NRXN2, CYP4F8, CHAC1, ACACA, KIF13A, ALOX5, TP53, BLTP1, NLRP3, ADGRB1, ATP10A, NUP58, FYB1, PRKCB, NCAPD2, HECW1, CACNG2, NSL1, THOC6, IKBKE, TDRD10, ZBTB44, RHOT2, CACNA1B, ACOT11, ETS1, PPP4R4, DMRTC2, AFTPH, HHIPL1, CNOT3, ITIH6, HNRNPCL2, CFHR1, CEP170B, SPATC1, HOPX, TG, HCFC1R1, MEAK7, GIMAP7, QTMAN, GTF3C3, HOXA11, GNAT1, MPO, MUC16, SLITRK2, GHSR, ADGRV1, SCO2, CD80, UPF2, LMAN1L

Column: cd-21-0291_supplementary_table_1_suppst1.xlsx-BrMET028-1-SYMBOL
Caption: Click here for additional data file
Genes (266): DSG3, ZFR2, OR2T3, GLB1L3, TTN, SIPA1, NPHP4, PFKFB2, NEK11, MARK2, UBE2U, DOP1B, TTC12, MEFV, FRMPD2, SLAMF8, CACNA1S, ELAVL2, SEC31B, PLEKHG5, VPS13D, ABCB6, RAD50, PCDHA7, KIF13A, C1R, OR4K1, CSNK1E, ENPP7, AKNA, DYRK1A, MAGEE1, PROSER1, ARHGAP17, TRIO, ASXL3, PPARD, HMCN2, KRT73, FER1L5, CNGA2, CD300LB, ONECUT2, BHLHA9, BBX, MSR1, CFAP99, PCDH7, HLA-G, MMP9, TNC, HCN3, NFYA, MLN, OR8A1, CNTN6, ARRB2, KIF21A, BOP1, CMIP, SPTBN2, SURF4, BRAF, ADAMTS3, SYNE1, RET, FREM3, FNDC9, PLCH1, CARMIL3, MAST3, ISL2, NHLRC3, BRD1, FZD7, CYP39A1, NPW, ZNF654, GK5, SACK1A, LILRB3, OR5H15, PI16, TMEM131, UBLCP1, WFDC2, H2AC6, SHC3, ASTN2, ARHGAP39, FAT3, CACNA1I, TCTN2, FMN2, SENP7, MAGEC2, LIPA, SCN10A, KLHL30, PKDREJ, CBR4, PPP2CB, CASP14, WTAP, STAT4, STK26, ZZEF1, SLC2A10, NLRP9, DPRX, ZNF99, CD163, ZNF831, NTAQ1, AMPD3, ADAMTS20, VPS4B, COL18A1, EXPH5, CDK4, OR6C75, FIBCD1, OR8K1, ASPA, WNT9B, C1RL, CXCR2, GATA2, PROX1, TP53, ANAPC1, UGCG, ATP13A4, HEATR5A, ADGRG4, USH2A, CENPP, OTOGL, USP24, CAPG, MAP3K12, OR5AR1, LACTBL1, DBF4B, MARK3, UBE2Q1, TMEM215, DOCK7, MECOM, IGSF10, ZNF536, MYH7, NSL1, LAMC1, PHF20L1, SASH1, ASIC2, MUC17, MACF1, CNTRL, VWA5B1, STRA8, CST3, OPRK1, ZNF784, CPLANE1, RBBP6, GALNT12, PGLYRP4, POMGNT2, KIRREL3, S1PR1, ENTHD1, IFI44L, PRAMEF7, OR1J4, PNPLA1, FREM1, ATOH8, DSCAM, SLC45A4, XPNPEP2, POLR2C, CHURC1-FNTB, ADGRB1, PCDHGA2, XKR3, C20orf203, AP4B1, ACAA1, SOHLH2, SIRPG, EEA1, CDRT15, OR2M5, SPEG, RASGEF1A, LRP5, LYST, GUCY1A2, OR1D2, CGB7, OPALIN, TSPEAR, PTPRK, SPRY1, EPPK1, RYR2, RTN4RL1, LRFN5, CYFIP1, MYRFL, TRAPPC5, STK32B, ETAA1, THRAP3, ZNF470, ITIH3, SLC6A3, NMNAT2, CCDC150, DCDC1, PRAF2, JAML, DUS2, FBXO46, PINK1, COL5A1, SIPA1L1, RADIL, ASPNAT, UGT1A10, TLR8, PRKDC, TVP23A, NF1, STK25, CEP350, TMEM151A, C1orf94, ZFHX4, PARD3, TULP1, SYT9, POTEH, CD1C, SLCO1B3, PGLS, ATN1, KIAA1328, RTP1, CEPT1, PHKA1, KCNC4, PTPN22, SV2B, FOSB, CHRND, ALPK2, NRXN3, SPRED3, BAZ2A, COL24A1, ING1, ALB, DPPA3

Column: cd-21-0291_supplementary_table_1_suppst1.xlsx-BrMET028-1-HGNC_ID
Caption: Click here for additional data file
Genes (268): KIF13A, SEPTIN2, CACNA1I, CBR4, SLC45A4, ISL2, NPHP4, CGB7, CCDC150, PROX1, PTPN22, PGLYRP4, XPNPEP2, STK26, BAZ2A, ETAA1, C20orf203, DUS2, LAMC1, RADIL, CD1C, VPS13D, EXPH5, DBF4B, TULP1, TNC, TTN, ATOH8, ALPK2, ZFR2, CENPP, RTP1, BHLHA9, CASP14, TRIO, AP4B1, ITIH3, SIRPG, BRAF, OR4K1, SLC6A3, NTAQ1, MARK2, IGSF10, KCNC4, SURF4, ZNF654, MLN, ACAA1, PRAMEF7, PINK1, FIBCD1, NEK11, MARK3, PLCH1, COL5A1, LRFN5, BRD1, ASXL3, CEP350, CHRND, WNT9B, SASH1, RAD50, ADGRG4, THRAP3, WTAP, DOP1B, OR2M5, TP53, C1orf94, PRKDC, ING1, OTOGL, VPS4B, TVP23A, PROSER1, ENTHD1, KIAA1328, DSG3, C1RL, SHC3, NFYA, PPP2CB, SIPA1L1, SACK1A, ATP13A4, KRT73, CNTRL, ASTN2, ADAMTS20, MMP9, PARD3, ASPA, FAT3, PI16, HLA-G, JAML, TMEM215, LRP5, TMEM131, CDK4, HMCN2, DOCK7, STAT4, TMEM151A, BOP1, FREM3, H2AC6, WFDC2, SYT9, UBE2Q1, PCDHGA2, PGLS, FER1L5, MUC17, ZNF536, STRA8, STK32B, ENPP7, OR5H15, MYH7, DPRX, GARS1, ATN1, ZNF831, HEATR5A, GALNT12, CAPG, ONECUT2, ALB, CXCR2, CMIP, ABCB6, OPRK1, RTN4RL1, NRXN3, CNGA2, S1PR1, UGT1A10, IFI44L, NMNAT2, PNPLA1, GATA2, SPRY1, DPPA3, OPALIN, FREM1, AKNA, POLR2C, SLC2A10, HCN3, ZNF784, FOSB, ZFHX4, CARMIL3, PRAF2, MACF1, XKR3, CNTN6, EPPK1, CYP39A1, SEC31B, SLCO1B3, ZNF470, DSCAM, COL18A1, UBLCP1, TRAPPC5, CEPT1, MYRFL, OR8A1, USP24, ZZEF1, SLAMF8, MECOM, TLR8, FBXO46, CD163, TCTN2, RET, CD300LB, ASPNAT, OR1D2, FRMPD2, UBE2U, AMPD3, VWA5B1, CSNK1E, CDRT15, POMGNT2, MAGEC2, CACNA1S, ARRB2, SYNE1, LILRB3, RASGEF1A, NLRP9, RYR2, C1R, EEA1, DCDC1, BBX, ADAMTS3, OR8K1, NHLRC3, ASIC2, DYRK1A, SV2B, ARHGAP39, PHF20L1, PPARD, PCDHA7, ANAPC1, OR2T3, KLHL30, ZNF99, TTC12, PHKA1, SENP7, MEFV, CYFIP1, LACTBL1, OR1J4, PKDREJ, NF1, PFKFB2, NSL1, KIF21A, NPW, MSR1, FNDC9, SCN10A, PLEKHG5, CFAP99, GLB1L3, FZD7, PTPRK, SPEG, LYST, OR5AR1, TSPEAR, RBBP6, SPTBN2, CHURC1-FNTB, LIPA, GUCY1A2, MAGEE1, USH2A, ELAVL2, POTEH, GK5, STK25, COL24A1, SOHLH2, SIPA1, ARHGAP17, FMN2, PCDH7, KIRREL3, OR6C75, ADGRB1, SPRED3, MAP3K12, CST3, MAST3, UGCG, CPLANE1

Column: cd-21-0291_supplementary_table_1_suppst1.xlsx-BrMET028-2-SYMBOL
Caption: Click here for additional data file
Genes (267): DSCAM, CSNK1E, CBR4, STAT4, SLC2A10, BRD1, IGSF10, EEA1, ABCB6, ZNF99, ATOH8, OR8A1, NSL1, ING1, ALPK2, CXCR2, FBXW7, SYNE1, CD1C, MARK2, SPTBN2, AMPD3, TRAPPC5, ARHGAP39, SYT9, EXPH5, ATP2B2, PHF20L1, SLC6A3, XPNPEP2, MACF1, EPPK1, GLB1L3, MYH7, ZNF470, ITIH3, TP53, TLR8, PROX1, ZNF831, SPEG, DBF4B, HMCN2, SSH3, LACTBL1, CD163, PCDHA7, TULP1, ASPA, STK32B, PARD3, WTAP, MYZAP, OR5AR1, NF1, PTPN22, NHLRC3, C20orf203, GUCY1A2, UBE2U, BBX, PROSER1, LILRB3, OR4K1, PRKDC, TLE3, DPRX, BRAF, TSPEAR, FRMPD2, BAZ2A, SURF4, PPP2CB, BHLHA9, THRAP3, MUC17, TTC12, OR1D2, ARHGAP17, ZZEF1, OR5H15, CD300LB, PPARD, ASTN2, OR8K1, PINK1, FER1L5, CST3, CNTRL, FOSB, PI16, ELAVL2, HEATR5A, LAMC1, DYRK1A, PTPRK, WFDC2, SNAPC2, TCTN2, KCNC4, FREM1, ATN1, NMNAT2, ADAMTS3, USP24, LRFN5, OTOGL, SOHLH2, PFKFB2, XKR3, SV2B, HLA-G, PRAMEF7, KRT73, CPLANE1, MECOM, CYP39A1, DPPA3, HCN3, COL5A1, SACK1A, STK25, CYFIP1, TMEM131, SHC3, RADIL, COL24A1, ZNF654, ADGRB1, ZNF784, GK5, CGB7, C1R, CASP14, OR1J4, GATA4, SPRY1, SIPA1L1, MZF1, RBBP6, POLR2C, RASGEF1A, NLRP9, MAGEC2, NFYA, DUS2, ASXL3, KIF21A, NPHP4, VPS13D, MYRFL, OR6C75, LIPA, OPALIN, ACAA1, FIBCD1, DOP1B, UBL7, S1PR1, IFI44L, UBE2Q1, SLC45A4, MAST3, PRAF2, SCN10A, RTP1, ASPNAT, STK26, UGT1A10, ARRB2, KIRREL3, ZFR2, CNTN6, MLN, SLAMF8, NTAQ1, KIAA1328, CFAP99, DSG3, PLCH1, SEC31B, CEP350, ADGRG4, FREM3, ETAA1, FNDC9, POTEH, SENP7, WNT9B, PGLS, C1orf94, PHKA1, MAP3K12, NPW, OPRK1, MSR1, POMGNT2, DENND4A, CNGA2, CEPT1, ENTHD1, GATA2, CENPP, LYST, TVP23A, USH2A, ALB, DOCK7, PCDH7, TMEM215, GNAS, CDRT15, KLHL30, RYR2, FBXO46, H2AC6, CACNA1I, VWA5B1, TMEM151A, PCDHGA2, CMIP, AP4B1, TTN, CACNA1S, KIF13A, STRA8, PGLYRP4, SIPA1, RAD50, PNPLA1, ATP13A4, ENPP7, UGCG, RET, UBLCP1, PBX1, VPS4B, LRP5, MMP9, SIRPG, ASIC2, CDK4, GALNT12, PKDREJ, MEFV, COL18A1, OR2M5, ZNF536, SPRED3, SASH1, SLCO1B3, CHURC1-FNTB, TRIO, NRXN3, ADAMTS20, ZFHX4, JAML, NEK11, TNC, MAGEE1, DCDC1, BOP1, HMCN1, CARMIL3, AKNA, FMN2, FAT3

Column: cd-21-0291_supplementary_table_1_suppst1.xlsx-BrMET028-2-HGNC_ID
Caption: Click here for additional data file
Genes (269): OR1J4, JAML, GK5, FBXW7, SEPTIN2, AP4B1, GATA4, ZFR2, AKNA, USH2A, FER1L5, TRIO, FREM3, OR4K1, ADGRG4, C1R, C1orf94, SASH1, OR8K1, PTPN22, PFKFB2, KIF21A, STAT4, SPRY1, ATOH8, MACF1, RADIL, ASPA, DYRK1A, STRA8, MECOM, SEC31B, PARD3, OTOGL, SLCO1B3, CARMIL3, LRP5, NSL1, SLC2A10, FMN2, CST3, BHLHA9, TSPEAR, SYT9, GNAS, PPP2CB, FIBCD1, RAD50, ELAVL2, USP24, ZNF536, CNGA2, CYP39A1, OR2M5, OPALIN, CHURC1-FNTB, ASXL3, ATP2B2, TVP23A, H2AC6, BBX, NTAQ1, RASGEF1A, NPHP4, TP53, OR1D2, HLA-G, PNPLA1, SIPA1L1, PRKDC, PCDH7, SPRED3, S1PR1, POMGNT2, CPLANE1, CDK4, ARRB2, SLC45A4, STK32B, MAST3, GUCY1A2, CSNK1E, EEA1, BAZ2A, CENPP, TRAPPC5, WFDC2, ARHGAP39, TULP1, LILRB3, DBF4B, LIPA, SIRPG, MEFV, SIPA1, SSH3, BRAF, DCDC1, UBE2Q1, PPARD, SPEG, STK25, NRXN3, UBE2U, TCTN2, UGCG, NHLRC3, MUC17, DUS2, PROX1, OR6C75, UGT1A10, PCDHA7, KCNC4, PI16, PHF20L1, DPRX, FREM1, COL24A1, C20orf203, VPS13D, CYFIP1, RBBP6, ATP13A4, MAGEC2, DSG3, MYH7, MYRFL, PRAMEF7, DSCAM, ZFHX4, CNTRL, PKDREJ, PROSER1, ACAA1, OPRK1, LRFN5, SACK1A, IFI44L, COL5A1, PGLS, FRMPD2, CDRT15, OR5H15, ENTHD1, KRT73, KIAA1328, TTC12, DPPA3, XPNPEP2, EXPH5, FBXO46, TMEM151A, CEPT1, POLR2C, RYR2, ZNF831, SCN10A, RTP1, BRD1, SLC6A3, CEP350, BOP1, ETAA1, MZF1, PRAF2, DOCK7, ING1, NEK11, ZZEF1, CNTN6, GLB1L3, POTEH, SYNE1, HCN3, WNT9B, TMEM131, TTN, MSR1, TMEM215, GALNT12, GATA2, ADAMTS20, FOSB, HMCN2, PLCH1, THRAP3, XKR3, DOP1B, MLN, CXCR2, ATN1, VPS4B, NLRP9, CBR4, FNDC9, ALPK2, ZNF470, IGSF10, ASIC2, TLE3, ADGRB1, KIRREL3, CACNA1I, VWA5B1, SV2B, ITIH3, UBL7, CD1C, TNC, LACTBL1, CMIP, UBLCP1, ABCB6, CACNA1S, AMPD3, MYZAP, ADAMTS3, KLHL30, CGB7, MARK2, WTAP, SOHLH2, NF1, FAT3, RET, SHC3, LYST, ZNF654, ALB, PTPRK, PGLYRP4, ASPNAT, ASTN2, STK26, OR8A1, CD163, ENPP7, SURF4, CASP14, OR5AR1, SENP7, SNAPC2, NFYA, SPTBN2, MAGEE1, HEATR5A, ARHGAP17, ZNF99, NPW, CFAP99, HMCN1, KIF13A, ZNF784, COL18A1, DENND4A, PCDHGA2, CD300LB, MMP9, TLR8, PBX1, GARS1, PINK1, LAMC1, PHKA1, EPPK1, NMNAT2, SLAMF8, MAP3K12

Column: cd-21-0291_supplementary_table_1_suppst1.xlsx-BrMET028-3-SYMBOL; cd-21-0291_supplementary_table_1_suppst1.xlsx-BrMET028-3-HGNC_ID
Caption: Click here for additional data file
Genes (270): TMEM151A, SPRY1, MYH7, NSL1, OR8K1, SIPA1, ASIC2, GUCY1A2, BBX, PCDHGA2, NTAQ1, ING1, MLN, COL18A1, GLB1L3, WNT9B, NPW, SLAMF8, FREM1, SFXN5, XKR3, RBBP6, KCNC4, S1PR1, DYRK1A, CD300LB, KIAA1328, BAZ2A, ATP13A4, STAT4, BRAF, KLHL30, ZNF831, MAGEE1, PPP2CB, TCTN2, FOXP3, AKNA, SYNE1, SLC9A4, ZNF536, NRXN3, ASXL3, ENPP7, SPEG, MECOM, DOCK7, RTP1, FAT3, LACTBL1, SLCO1B3, OR6C75, ZFHX4, WTAP, BHLHA9, CDRT15, DSG3, STK26, ELAVL2, SIPA1L1, TLR8, ETAA1, BRD1, OPALIN, ARRB2, ASTN2, CDK4, PRKDC, PGLYRP4, RAD50, POLR2C, FIBCD1, TULP1, OR1J4, GATA2, TNC, MUC17, OR2T3, PRAF2, UBLCP1, EEA1, NEK11, HMCN2, HIVEP1, MEFV, DSCAM, TRIO, LAMC1, STK32B, LILRB3, KIRREL3, DGUOK, LIPA, SENP7, PTPRK, CBR4, SPTBN2, PCDHA7, VWA5B1, CYP39A1, NLRP9, USP24, VPS4B, NHLRC3, CGB7, CXCR2, PROSER1, PNPLA1, ARHGAP17, TDRD3, FNDC9, OR2M5, TTN, USH2A, EXPH5, STK25, KIF21A, DENND4A, SOHLH2, CACNA1S, CHURC1-FNTB, CNTRL, UBE2Q1, RET, KRT73, TSPEAR, ALB, ADGRG4, CACNA1I, FREM3, DPRX, MARK2, CASP14, TMEM215, CEP350, PPARD, OR5AR1, NPHP4, TTC12, MACF1, JAML, VPS13D, USP34, SV2B, ZZEF1, ENTHD1, WFDC2, OR1D2, ARHGAP39, C1R, SLC45A4, FER1L5, MBOAT7, SURF4, FOSB, RYR2, PGLS, POMGNT2, IL33R, POTEH, PARD3, CNTN6, IGSF10, UBL7, PI16, SLC6A3, ITIH3, ADAMTS3, LYST, DBF4B, CFAP99, MAGEC2, DCDC1, NMNAT2, SHC3, DPPA3, MMEL1, EPPK1, FBXO46, CMIP, RADIL, THRAP3, KIF13A, MAP3K12, OR4K1, SASH1, PROX1, ZNF99, CEPT1, OR5H15, HEATR5A, CNGA2, OR8A1, NF1, ASPA, LRFN5, CENPP, PTPN3, POLR3B, ACAA1, ADPRHL1, PHKA1, FRMPD2, CARMIL3, ZNF470, NFYA, OR11A1, PLCH1, SYT9, ATOH8, OPRK1, SCN10A, ADGRB1, SLC2A10, COL24A1, SIRPG, OTOGL, DOP1B, RASGEF1A, HLA-G, ALPK2, AMPD3, BOP1, LRP5, SPRED3, C20orf203, DSN1, LTN1, TMEM131, SP140, H2AC6, MMP9, MYZAP, ATN1, PKDREJ, PHF20L1, COL5A1, CD163, TRAPPC5, PIBF1, ZNF784, GALNT12, ZFR2, AP4B1, CPLANE1, C1orf94, STRA8, SEC31B, PTPN22, DDX10, XPNPEP2, MYRFL, FMN2, PCDH7, TRIM52, HCN3, IFI44L, TLE3, GK5, PFKFB2, CD1C, ZNF654, CSNK1E, TP53, ADAMTS20, PINK1, SACK1A, UGT1A10, MSR1, TVP23A
